Paper: PMC10111166
Source: Rummagene, which extracts columns of genes from supplementary tables. Genes are given as human symbols even where the study used another organism, and not in the table's order.

Column: DataSheet1.docx-2-GAPDH
Caption: Click here for additional data file
Genes (10): PKM HAGH MAPK3 PHB2 AFG2A COA4 GSTP1 COX7A2 MFF TSPOAP1
